Paper: PMC9794750
Source: Rummagene, which extracts columns of genes from supplementary tables. Genes are given as human symbols even where the study used another organism, and not in the table's order.

Column: 41467_2022_35707_MOESM6_ESM.xlsx-Sheet1-Supplementary_table_4_qRT-PCR_primer_sequences_used_for_gene_expression_analysis
Caption: Total RNA was extracted using a QIAGENan RNeasy Plus Micro Kit (QIAGEN, 7**4**)  Supplementary Data 4
Genes (46): ABCA1, ABCA3, ABCA4, ABCA7, ABCB1, ABCB4, ABCC1, ABCG1, ANKH, ANO10, ANO3, ANO4, ANO6, ANO9, ANXA11, ANXA7, ATP10A, ATP10B, ATP10D, ATP11A, ATP11B, ATP11C, ATP8A1, ATP8A2, ATP8B1, ATP8B2, ATP8B3, ATP8B4, ATP9A, ATP9B, CDC50A, CDC50B, KCNN4, MFSD2A, P2RX7, PLSCR1, PLSCR2, PLSCR3, PLSCR4, PLSCR5, PRKCD, SLC47A1, SLC47A2, SLC4A1, SLC66A2, XKR8
